Paper: PMC7654543
Source: Rummagene, which extracts columns of genes from supplementary tables. Genes are given as human symbols even where the study used another organism, and not in the table's order.

Column: ott-13-11433.nxml--Gene
Caption: analysis on the values. The primer sequences used in this study are shown in (**Table 1**)  The Primer Pairs Used for qRT-PCR in This StudyGINS1GINS2GINS3GINS4GAPDH
Genes (5): GAPDH GINS2 GINS4 GINS3 GINS1
